Paper: PMC12039109
Source: Rummagene, which extracts columns of genes from supplementary tables. Genes are given as human symbols even where the study used another organism, and not in the table's order.

Column: 12935_2025_3791_MOESM8_ESM.xlsx-Sheet1-Gene_Symbol
Genes (88): IL4R, PLAUR, PDZK1IP1, PGAM1, TRIP10, GAPDH, VEGFA, OSMR, OCIAD2, PKM, COXFA4L2, PGK1, GAL3ST1, TAGLN2, RNF149, TMEM92, CA9, TMSB10, PLIN2, ALPK2, CDK18, ANXA4, POFUT4, IVNS1ABP, BNIP3, TNIP1, ZNF395, PLOD2, ITGA3, SPATS2L, RALB, TNFRSF10D, TNFRSF10B, SLC15A4, NOL3, PDK1, TGFA, TNFRSF12A, RHBDF2, NRP1, FBXO17, HPCAL1, PLOD1, LDHA, TLR3, EPHA2, ENO1, EPS8L2, SPAG4, MVP, DDIT4, CYREN, CD68, SEC14L6, ALDOA, CLIC1, PFKP, P4HA2, TGM2, INSIG2, ITGB1, TRADD, HILPDA, ADM, GALNT14, ERRFI1, ERO1A, S100A10, NDRG1, NNMT, IGFBP3, MTFP1, SNX33, PELO, TCN2, TPI1, ANGPTL4, ADSS1, IL15RA, EZR, ENPEP, EHD2, ARLN, ADAM8, P4HA1, EGLN3, IKBIP, ANXA2
